Paper: PMC9563604
Gene lists read by software from the paper's tables and supplementary files (Rummagene). Names were converted to human gene symbols, whatever the organism studied; row order is not kept.

Column: cells-11-03072.nxml--Gene
Caption: immune markers, including proinflammatory cytokines/chemokines in this compartment. In this regard, as shown in **Table 5**  Association of IL-23 with cytokines/chemokines in the people with H-LDL-cIL-23IL-1βIL-2IL-5IL-6IL-8IL-10IL-12AIL-13IL-18TNF-αTGF-βIFNB1CCL2CCL3CCL5CCL-7CCL-11CCL-15CCL-19CCL-20CXCL9CXCL10
Genes (12): CCL2, CCL3, CCL5, IFNB1, IL10, IL12A, IL13, IL18, IL2, IL5, IL6, SRA1

Column: cells-11-03072.nxml--Gene_1
Genes (10): CCL18, CCL8, CCR1, CCR2, CCR5, CD68, CD86, CXCL10, CXCL9, IL7R

Column: cells-11-03072.nxml--Gene_2
Genes (16): CD163, CD302, GAPDH, IRAK1, IRF3, IRF4, IRF5, THBD, TLR10, TLR2, TLR3, TLR4, TLR7, TLR8, TLR9, TRAF6

Column: cells-11-03072.nxml--Macrophage_Markers
Genes (5): CD163, CD302, CD68, CD86, THBD

Column: cells-11-03072.nxml--Unnamed_0
Genes (10): IRAK1, IRF3, IRF4, IRF5, TLR2, TLR3, TLR4, TLR7, TLR9, TRAF6

Column: cells-11-03072.nxml--Cytokines_Chemokines
Genes (13): CCL2, CCL3, CCL5, CXCL10, CXCL9, IFNB1, IL10, IL12A, IL13, IL18, IL2, IL5, IL6
